Paper: PMC11996223
Gene lists read by software from the paper's tables and supplementary files (Rummagene). Names were converted to human gene symbols, whatever the organism studied; row order is not kept.

Column: pcbi.1011842.s001.pdf-5-Gene
Genes (23): AIM2, ARHGAP9, BEND4, CCR7, CD3E, CD48, CLEC4C, HLA-F, IKZF1, IL32, IRF8, LAG3, LAT, MAP4K1, PATL2, PSMB9, RASGRP2, SELL, SPIB, TBC1D10C, TIMD4, TMC8, TMIGD2

Column: pcbi.1011842.s001.pdf-6-Gene
Genes (14): ALOX5, BCL6, CMTM2, CR1, CSF3R, GCA, GLT1D1, HK3, LIN7A, MGAM2, NCF4, S100A9, SLC11A1, SULT1B1
